Paper: PMC7866778
Gene lists read by software from the paper's tables and supplementary files (Rummagene). Names were converted to human gene symbols, whatever the organism studied; row order is not kept.

Column: 40164_2021_200_MOESM2_ESM.xlsx-Table_S2-Unnamed_2
Caption: Indels within the coding regions of 334 genes, including 176 genes mutated in ≥ **2**  Additional file 2: Table S2. Somatic mutations detected in patients with PTCL
Genes (314): ABCB1 ABL1 ABL2 ADA ADGRA2 AKT2 ALAD ALDOA ALK ALOX12B ANKRD11 APC APCDD1 APH1A AR ARAF ARFRP1 ARHGAP26 ARID1A ARID1B ARID2 ASMTL ASXL3 ATM ATP10B ATR AURKB AXIN1 AXL BAP1 BARD1 BCL11B BCOR BCORL1 BRAF BRCA1 BRCA2 BRD4 BRINP3 BRIP1 BRSK1 BTG1 BUB1 BUB1B CARD11 CBFB CBLB CCN6 CCND3 CCR7 CCT6B CD28 CD36 CD70 CDAN1 CHD3 CHD8 CHEK2 CHPF2 CIC CIITA CPO CPS1 CREBBP CRKL CRLF2 CSF1R CSF3R CSMD1 CTCF CTNNB1 CUL4B DAXX DDX18 DDX3X DDX41 DIDO1 DIS3 DNM2 DNMT1 DNMT3A DTX1 DUSP2 DUSP9 ECT2L EGLN1 EIF4A1 ELANE EMSY EP300 EPB42 EPHA3 EPHA5 EPHA7 EPHB1 ERBB2 ERBB4 ERG ESR1 ETV6 EXOSC6 FANCA FANCC FANCD2 FANCF FANCI FANCM FAS FAT3 FGF14 FGFR2 FGFR3 FGFR4 FHIT FLCN FLT1 FLT4 FLYWCH1 FYN GATA2 GATA3 GRIN2A GSR GTSE1 H1-2 H1-3 H1-4 HGF HIF1A HLA-A HNF1A HOXA11 HRAS HSP90AA1 IDH1 IDH2 IGF1 IGF1R IKBKE IKZF1 IKZF2 IRF8 IRS2 JAK3 JARID2 KAT6A KCNH8 KDM2B KDM4C KDM5A KDM6A KDR KEAP1 KIT KLHL6 KMT2A KMT2C KMT2E KRAS LEF1 LRP1B LRRK2 LYST MAGED1 MALT1 MAP2K1 MAP2K2 MAP3K1 MAP3K14 MAP3K6 MAPK1 MECOM MEF2C MEN1 MGA MGAM MITF MKI67 MLH1 MN1 MPL MRE11 MSH3 MSH6 MTAP MTOR MUTYH MYB MYCN MYD88 MYH9 NBN NCOR1 NCOR2 NCSTN NF1 NFKB2 NFKBIA NIPBL NOD1 NOTCH1 NOTCH2 NOTCH3 NOTCH4 NPM1 NSD1 NSD2 NT5C2 NTRK1 PAK5 PALB2 PARP2 PARP3 PARP4 PASK PC PCLO PDCD1 PDCD11 PDCD1LG2 PDGFRA PDS5B PEG3 PFKM PGK1 PHF6 PIEZO1 PIK3C2G PIK3CG PIK3R1 PKLR PLCG1 PNRC1 POT1 PPOX PRDM1 PRKCB PRKDC PRPF40B PTCH1 PTEN PTPRD PTPRT RAD21 RAD50 RAD51C RAD51D RAD52 RB1 REL RELN RET RHOA ROS1 RTEL1 RUNX1 S1PR2 SBDS SETD2 SF1 SH2B3 SLC19A2 SLC4A1 SMAD4 SMARCA4 SMO SOCS1 SOX10 SPEN SPTB SRP72 STAG2 STAG3 STAT3 STK10 STXBP2 SUZ12 TBL1XR1 TCF3 TCF4 TERF1 TERT TET1 TET2 TIPARP TLL2 TLX3 TMPRSS6 TNFAIP3 TNFRSF11A TP53 TP73 TPP1 TRAF2 TRRAP TSC1 TSC2 TSHR TYK2 UMODL1 UNC13D UROS VAV1 WAC WDR17 WDR90 WT1 WWOX ZEB1 ZNF217 ZNF703 ZP4 ZRSR2 ZSWIM4

Column: 40164_2021_200_MOESM1_ESM.xlsx-Table_S1-Table_S1_Gene_list
Caption: basing on genomic regions of approximately 2.4 Mb from 659 genes (see Additional file **1**)  Additional file 1: Table S1. Gene list
Genes (641): A4GALT ABCB1 ABCB7 ABCG5 ABCG8 ABL1 ABL2 ACP3 ACTB ADA ADGRA2 ADK AEBP2 AKT1 AKT2 AKT3 ALAD ALDOA ALK ALOX12B AMER1 ANK1 ANKRD11 AP3B1 APC APCDD1 APH1A AR ARAF ARFRP1 ARHGAP26 ARID1A ARID1B ARID2 ASMTL ASXL1 ASXL3 ATM ATP10B ATR ATRX AURKA AURKB AXIN1 AXL B2M BACH1 BAP1 BARD1 BCL10 BCL11B BCL2 BCL2L2 BCL6 BCL7A BCOR BCORL1 BCR BIRC3 BLM BPGM BRAF BRCA1 BRCA2 BRCC3 BRD4 BRD9 BRINP3 BRIP1 BRSK1 BTG1 BTG2 BTK BTLA CACNA2D1 CAD CALR CAMK2G CARD11 CASP8 CBFB CBL CBLB CCN6 CCND1 CCND2 CCND3 CCNE1 CCR4 CCR7 CCT6B CD22 CD27 CD28 CD36 CD40LG CD58 CD70 CD79A CD79B CDAN1 CDC50A CDC73 CDH1 CDH23 CDK12 CDK4 CDK6 CDK8 CDKN1B CDKN2A CDKN2B CDKN2C CEBPA CHD2 CHD3 CHD8 CHEK1 CHEK2 CHPF2 CHUK CIC CIITA CILK1 CKS1B CPO CPS1 CRBN CREBBP CRKL CRLF2 CSF1R CSF2 CSF3R CSMD1 CSNK2A1 CSNK2B CTCF CTLA4 CTNNA1 CTNNB1 CUL4A CUL4B CUX1 CXCR4 CXCR5 CYB5R3 CYP17A1 DAXX DDR2 DDX18 DDX3X DDX41 DIDO1 DIS3 DKC1 DNM2 DNMT1 DNMT3A DNMT3B DOT1L DTX1 DUSP2 DUSP22 DUSP9 EBF1 ECT2L EED EGFR EGLN1 EIF4A1 ELANE ELP2 EP300 EPAS1 EPB41 EPB42 EPHA3 EPHA5 EPHA7 EPHB1 EPOR ERBB2 ERBB3 ERBB4 ERG ESR1 ETNK1 ETS1 ETV1 ETV4 ETV5 ETV6 EWSR1 EXOSC6 EZH1 EZH2 FAF1 FANCA FANCB FANCC FANCD2 FANCE FANCF FANCG FANCI FANCL FANCM FAS FAT3 FBXO11 FBXO31 FBXW7 FECH FGF10 FGF12 FGF14 FGF19 FGF23 FGF3 FGF4 FGF6 FGF7 FGFR1 FGFR2 FGFR3 FGFR4 FHIT FLCN FLI1 FLT1 FLT3 FLT4 FLYWCH1 FOXL2 FOXO1 FOXO3 FOXP1 FRS2 FYN G6PD GADD45B GATA1 GATA2 GATA3 GCLC GNA11 GNA12 GNA13 GNAQ GNAS GNB1 GP1BA GPI GPR183 GRIN2A GSK3B GSR GSS GSTP1 GTSE1 GYPA GYPC H1-2 H1-3 H1-4 H2AC11 H2AC16 H2AC17 H2AC6 H2BC11 H2BC12 H2BC17 H3C2 HBA1 HBA2 HBB HBD HBE1 HBG1 HBG2 HDAC1 HDAC4 HDAC7 HGF HIF1A HIPK2 HK1 HLA-A HMBS HMGA2 HNF1A HNRNPA2B1 HNRNPK HOXA11 HRAS HSP90AA1 ID3 IDH1 IDH2 IGF1 IGF1R IGF2 IKBKE IKZF1 IKZF2 IKZF3 IL3 IL7R INHBA INPP4B INPP5D INTS8 IRF1 IRF4 IRF8 IRS2 ITK JAK1 JAK2 JAK3 JARID2 JUN KCNH8 KDM2B KDM4C KDM5A KDM5C KDM6A KDR KEAP1 KIT KLHL6 KRAS LEF1 LMCD1 LMO1 LRP1B LRRK2 LYST MAF MAFB MAGED1 MAGT1 MALT1 MAP2K1 MAP2K2 MAP2K4 MAP3K1 MAP3K13 MAP3K14 MAP3K6 MAP3K7 MAPK1 MCL1 MDM2 MDM4 MECOM MED12 MEF2B MEF2C MEN1 MET MGA MGAM MIB1 MITF MKI67 MLH1 MN1 MPL MRE11 MSH2 MSH3 MSH6 MSN MTAP MTCP1 MTOR MUTYH MYB MYC MYCL MYCN MYD88 MYH9 MYO18A NBN NCOR1 NCOR2 NCSTN NF1 NF2 NFE2L2 NFKB2 NFKBIA NHP2 NIPBL NKX2-1 NOD1 NOP10 NOTCH1 NOTCH2 NOTCH3 NOTCH4 NPM1 NQO1 NRAS NSD1 NSD2 NT5C2 NT5C3A NTRK1 NTRK2 NTRK3 NUP93 NUP98 P2RY8 PAG1 PAK3 PAK5 PALB2 PARP1 PARP2 PARP3 PARP4 PASK PAX5 PBRM1 PC PCBP1 PCLO PDCD1 PDCD11 PDGFRA PDGFRB PDK1 PDS5B PEG3 PFKM PGK1 PHF6 PIEZO1 PIK3C2G PIK3C3 PIK3CA PIK3CG PIK3R1 PIK3R2 PIM1 PKLR PLCG1 PLCG2 PMS2 PNRC1 POT1 PPOX PPP2R1A PRDM1 PRDX2 PRF1 PRKAR1A PRKCB PRKCQ PRKDC PRKG1 PRPF40B PRPF8 PRSS8 PTCH1 PTEN PTPN11 PTPN2 PTPN6 PTPRD PTPRO PTPRT RAB27A RAD21 RAD50 RAD51 RAD51B RAD51C RAD51D RAD52 RAD54L RAF1 RARA RASGEF1A RB1 REL RELN RET RFXAP RGS7 RHOA RICTOR RIT1 RNF43 ROS1 RPA1 RPL11 RPL13 RPL35A RPL5 RPS10 RPS14 RPS19 RPS26 RPTOR RTEL1 RUNX1 RUNX1T1 S1PR2 SBDS SDHA SDHB SDHC SDHD SEC23B SERP2 SETBP1 SETD2 SF1 SF3A1 SF3A3 SF3B1 SGK1 SH2B3 SH2D1A SLC19A2 SLC25A38 SLC4A1 SMAD2 SMAD4 SMARCA1 SMARCA4 SMARCB1 SMARCD1 SMC1A SMC3 SMO SOCS1 SOCS2 SOCS3 SOX10 SOX11 SOX2 SPEN SPI1 SPOP SPTB SRC SRP72 SRSF2 STAG1 STAG2 STAG3 STAP1 STAT3 STAT4 STAT5A STAT5B STAT6 STK10 STK11 STOM STX11 STXBP2 SUFU SUZ12 SYK TAF1 TBL1XR1 TBX21 TBX3 TCF3 TCF4 TCL1A TENT5C TERF1 TERF2 TERT TET1 TET2 TGFBR2 TINF2 TIPARP TLL2 TLX3 TMPRSS2 TMPRSS6 TNFAIP3 TNFRSF11A TNFRSF14 TNFRSF17 TOP1 TP53 TP63 TP73 TPI1 TPMT TPP1 TRAF2 TRAF3 TRAF5 TRRAP TSC1 TSC2 TSHR TUSC3 TYK2 TYW2 U2AF1 U2AF2 UMODL1 UNC13D UROD UROS VAV1 VHL WAC WAS WDR17 WDR90 WT1 WWOX XBP1 XIAP XPO1 XRCC3 YY1AP1 ZAP70 ZEB1 ZMYM3 ZNF217 ZNF24 ZNF703 ZP4 ZRSR2 ZSWIM4
